Paper: PMC4503617
Gene lists read by software from the paper's tables and supplementary files (Rummagene). Names were converted to human gene symbols, whatever the organism studied; row order is not kept.

Column: pone.0133266.s001.xlsx-Sheet1-Symbol
Caption: from each subject by quantitative PCR array (Human Endothelial Cell Biology Profiler Array, Qiagen) (**S1 Table**)  Gene expression analysis by qPCR array.Full list of genes whose expression was analyzed in BOEC RNA. Results categorized by the following: Fold-Change (2^(- Delta Delta Ct)) is the normalized gene expression (2^(- Delta Ct)) in the Test Sample divided the normalized gene expression (2^(- Delta Ct)) in the Control Sample. Fold-Regulation represents fold-change results in SCLS samples versus controls. Fold-change and fold-regulation values greater than 2 are indicated in red; fold-change values less than 0.5 and fold-regulation values less than -2 are indicated in blue. p-values: The p values are calculated based on a Student’s t-test of the replicate 2^(- Delta Ct) values for each gene in the control group and treatment groups, and p values less than 0.05 are indicated in red. Comments: A: This gene’s average threshold cycle is relatively high (> 30) in either the control or the test sample, and is reasonably low in the other sample (< 30). These data mean that the gene’s expression is relatively low in one sample and reasonably detected in the other sample suggesting that the actual fold-change value is at least as large as the calculated and reported fold-change result. This fold-change result may also have greater variations if p value > 0.05; therefore, it is important to have a sufficient number of biological replicates to validate the result for this gene. B: This gene’s average threshold cycle is relatively high (> 30), meaning that its relative expression level is low, in both control and test samples, and the p-value for the fold-change is either unavailable or relatively high (p > 0.05). C: This gene’s average threshold cycle is either not determined or greater than the defined cut-off (default 35), in both samples meaning that its expression was undetected, making this fold-change result erroneous and un-interpretable.(XLSX)  Click here for additional data file
Genes (89): BCL2A1 ITGB3 ANXA5 EDNRA AGTR1 TNFRSF10C ICAM1 EDN1 KLK3 PLAU TNFSF10 FLT1 PGF SELE ADAM17 HPRT1 KDR VEGFA CCL2 CXCR5 COL18A1 BAX CCL5 AGT ACE SOD1 ANGPT1 B2M VWF NOS2 PLA2G4C PF4 IL3 CX3CL1 ACTB ITGA5 TNF TFPI FAS CRADD CPB2 TIMP1 IL7 TNFAIP3 CASP1 MMP2 PLAT SERPINE1 EDN2 ITGB1 PECAM1 RHOB CASP6 NPR1 GAPDH THBS1 FASLG CASP3 TEK MMP1 CFLAR IL11 IFNB1 CDH5 RPL13A ALOX5 FN1 SELPLG CSF2 PLG BCL2 TYMP IL6 VCAM1 KIT NOS3 RIPK1 SPHK1 BCL2L1 ITGAV OCLN MMP9 NPPB FGF1 SELL PDGFRA IL1B THBD PTGIS
